Paper: PMC4893159 (part 4 of 4)
Source: Rummagene, which extracts columns of genes from supplementary tables. Genes are given as human symbols even where the study used another organism, and not in the table's order.

Column: mmc9.xlsx-20160215_tableS8_phospho-integr-Kinase
Caption: 21 known CDK9 partners and interactors featured a UV-induced phosphorylation event (12.5%) (Figure 5A; **Table S8**)  Table S8. Inferred Kinase-Substrate Relationships, Related to Figure 5
Genes (453): AAK1 ABL1 ABL2 ACVR1 ACVR1B ACVR1C ACVR2A ACVR2B ACVRL1 ADCK1 ADCK2 AKT1 AKT2 AKT3 ALK AMHR2 ARAF ATM ATR AURKA AURKB AURKC AXL BLK BMP2K BMPR1A BMPR1B BMPR2 BMX BRAF BRSK1 BRSK2 BTK BUB1 BUB1B CAMK1 CAMK1D CAMK1G CAMK2A CAMK2B CAMK2D CAMK2G CAMK4 CAMKK1 CAMKK2 CAMKV CASK CDC42BPA CDC42BPB CDC42BPG CDC7 CDK1 CDK10 CDK11A CDK12 CDK13 CDK14 CDK15 CDK16 CDK17 CDK18 CDK19 CDK2 CDK20 CDK3 CDK4 CDK5 CDK6 CDK7 CDK8 CDK9 CDKL1 CDKL2 CDKL3 CDKL5 CHEK1 CHEK2 CHUK CILK1 CIT CLK1 CLK2 CLK3 CLK4 CSF1R CSK CSNK1A1 CSNK1A1L CSNK1D CSNK1E CSNK1G1 CSNK1G2 CSNK1G3 CSNK2A1 CSNK2A2 DAPK1 DAPK2 DAPK3 DCLK1 DCLK2 DCLK3 DDR1 DDR2 DMPK DSTYK DYRK1A DYRK1B DYRK2 DYRK3 DYRK4 EGFR EIF2AK1 EIF2AK2 EIF2AK3 EIF2AK4 EPHA1 EPHA10 EPHA2 EPHA3 EPHA4 EPHA5 EPHA7 EPHA8 EPHB1 EPHB2 EPHB3 EPHB4 EPHB6 ERBB2 ERBB3 ERBB4 ERN1 FER FES FGFR1 FGFR2 FGFR3 FGFR4 FGR FIP1L1 FLT1 FLT3 FLT4 FRK FYN GAK GRK1 GRK2 GRK3 GRK4 GRK5 GRK6 GRK7 GSK3A GSK3B GUCY2C GUCY2F HASPIN HCK HIPK1 HIPK2 HIPK3 HIPK4 HUNK IGF1R IKBKB ILK INSR INSRR IRAK2 IRAK3 IRAK4 ITK JAK1 JAK2 JAK3 KALRN KDR KIT KSR1 KSR2 LATS1 LATS2 LCK LIMK1 LIMK2 LMTK1 LMTK2 LMTK3 LRRK1 LRRK2 LTK LYN MAK MAP2K1 MAP2K2 MAP2K3 MAP2K4 MAP2K5 MAP2K6 MAP2K7 MAP3K1 MAP3K10 MAP3K11 MAP3K12 MAP3K13 MAP3K19 MAP3K2 MAP3K3 MAP3K4 MAP3K5 MAP3K6 MAP3K7 MAP3K8 MAP3K9 MAP4K1 MAP4K2 MAP4K3 MAP4K4 MAP4K5 MAPK1 MAPK10 MAPK11 MAPK12 MAPK13 MAPK14 MAPK15 MAPK3 MAPK6 MAPK7 MAPK8 MAPK9 MAPKAPK3 MAPKAPK5 MARK1 MARK2 MARK3 MARK4 MAST1 MAST2 MAST3 MAST4 MASTL MATK MELK MERTK MET MINK1 MKNK1 MKNK2 MLKL MOK MOS MST1R MUSK MYLK MYLK2 MYLK3 MYLK4 MYO3A MYO3B NEK1 NEK11 NEK2 NEK3 NEK4 NEK6 NEK7 NEK8 NEK9 NIM1K NLK NPR1 NPR2 NRBP1 NRBP2 NTRK1 NTRK2 NTRK3 NUAK1 NUAK2 OBSCN OXSR1 PAK1 PAK2 PAK3 PAK4 PAK5 PAK6 PAN3 PASK PBK PDGFRA PDGFRB PDIK1L PDPK1 PEAK1 PHKG1 PHKG2 PIK3R4 PIM1 PIM2 PIM3 PINK1 PKMYT1 PKN1 PKN2 PKN3 PLK1 PLK2 PLK3 PLK4 PRKAA1 PRKAA2 PRKACA PRKACB PRKACG PRKCA PRKCB PRKCD PRKCE PRKCG PRKCH PRKCI PRKCQ PRKCZ PRKD1 PRKD2 PRKD3 PRKG1 PRKG2 PRKX PRP4K PSKH1 PSKH2 PTK2 PTK2B PTK6 PTK7 PXK RAF1 RET RIOK1 RIPK1 RIPK2 RIPK3 RIPK4 RNASEL ROCK1 ROCK2 ROR1 ROR2 ROS1 RPS6KA1 RPS6KA2 RPS6KA3 RPS6KA4 RPS6KA5 RPS6KA6 RPS6KB1 RPS6KB2 RPS6KC1 RPS6KL1 RYK SBK1 SCYL1 SCYL2 SCYL3 SGK1 SGK2 SGK3 SIK1 SIK2 SIK3 SLK SNRK SPEG SRC SRMS SRPK1 SRPK2 STK10 STK11 STK16 STK17B STK24 STK25 STK3 STK31 STK32B STK32C STK33 STK35 STK36 STK38 STK38L STK39 STK4 STK40 STRADA STRADB STYK1 SYK TAOK1 TAOK2 TAOK3 TBCK TBK1 TEC TEK TESK1 TESK2 TEX14 TGFBR1 TGFBR2 TIE1 TLK1 TLK2 TNIK TNK1 TNK2 TNNI3K TP53RK TRIB1 TRIB2 TRIB3 TRIO TSSK1B TSSK2 TSSK3 TSSK4 TSSK6 TTBK1 TTBK2 TTK TTN TXK TYK2 TYRO3 UHMK1 ULK1 ULK2 ULK3 ULK4 VRK1 VRK2 VRK3 WEE1 WNK1 WNK2 WNK4 YES1 ZAP70

Column: mmc3.xlsx-Table_S2-gene_name
Caption: Indeed, immunoprecipitation (IP) of FLAG-tagged C7ORF26 brought down all these proteins, except for NABP1 (**Table S2**)  Table S2. C7ORF26 Proteomics, Related to Figure 2
Genes (63): ACTL6A CMAS CMTR1 ELAVL1 GATAD2A HDAC1 HNRNPD HNRNPH1 HNRNPK HNRNPM HSPA1A HSPA1B INTS1 INTS10 INTS11 INTS12 INTS13 INTS14 INTS15 INTS2 INTS3 INTS4 INTS5 INTS6 INTS6L INTS7 INTS8 INTS9 KDM1A MATR3 MBD3 MTA2 NCBP1 NELFA NELFB NELFCD NELFE POLR2A POLR2B POLR2C POLR2E POLR2G PPP2CB PPP2R1A PPP2R1B PRMT5 RBBP4 RCC2 RUVBL1 RUVBL2 SMARCA5 SMARCE1 SMC3 SSRP1 SUPT16H SUPT5H SUPT6H TUBA1A TUBB WDR77 ZMYND8 ZNF592 ZNF687

Column: mmc3.xlsx-Table_S2-ENSG
Caption: Indeed, immunoprecipitation (IP) of FLAG-tagged C7ORF26 brought down all these proteins, except for NABP1 (**Table S2**)  Table S2. C7ORF26 Proteomics, Related to Figure 2
Genes (61): ACTL6A CMAS CMTR1 ELAVL1 GATAD2A HDAC1 HNRNPD HNRNPH1 HNRNPK HNRNPM HSPA1B INTS1 INTS11 INTS12 INTS13 INTS14 INTS15 INTS2 INTS3 INTS4 INTS5 INTS6 INTS6L INTS7 INTS8 INTS9 KDM1A MATR3 MBD3 MTA2 NCBP1 NELFA NELFB NELFCD NELFE POLR2A POLR2B POLR2C POLR2E POLR2G PPP2CB PPP2R1A PPP2R1B PRMT5 RBBP4 RCC2 RUVBL1 RUVBL2 SMARCA5 SMARCE1 SMC3 SSRP1 SUPT16H SUPT5H SUPT6H TUBA1A TUBB WDR77 ZMYND8 ZNF592 ZNF687
